Source: Rummagene, which extracts columns of genes from supplementary tables. Genes are given as human symbols even where the study used another organism, and not in the table's order.

Genes (10): LDHA PTGS2 CPT1A MFN2 ACAA2 NQO1 PTGES2 MFN1 GAPDH H2AX
Column: 12929_2022_804_MOESM1_ESM.docx-4-Antibody
Caption: chemotherapy after tumor resection. The characteristics of these patients are summarized in Additional file **1**  Additional file 1. Additional figures and tables

Genes (8): COX11 NDUFAF2 MTHFD2L COA7 PTGS2 ACAA2 CPT1A PPA1
Column: 12929_2022_804_MOESM1_ESM.docx-5-ACAA2
Caption: chemotherapy after tumor resection. The characteristics of these patients are summarized in Additional file **1**  Additional file 1. Additional figures and tables

Paper: PMC8952270
